Paper: PMC5377904
Gene lists read by software from the paper's tables and supplementary files (Rummagene). Names were converted to human gene symbols, whatever the organism studied; row order is not kept.

Column: v1.xml-Table_I-2-fold_upregulated_genes_by_Arsenic
Genes (22): ALOX12, APOE, BNIP3, CYGB, EPHX2, FTH1, GCLC, GCLM, GPX3, GSR, HMOX1, HSPA1A, NCF2, NQO1, PRDX1, SOD1, SOD2, SQSTM1, SRXN1, TXN, TXNRD1, UCP2

Column: v1.xml-Table_I-Unnamed_2
Genes (28): ALB, ALOX12, BNIP3, CCL5, FTH1, GCLC, GCLM, GSR, GTF2I, HMOX1, HSPA1A, MGST3, MSRA, NCF2, NOX5, NQO1, PRDX1, PREX1, PRNP, SFTPD, SOD1, SOD2, SQSTM1, SRXN1, TTN, TXN, TXNRD1, UCP2
